Paper: PMC11186149
Gene lists read by software from the paper's tables and supplementary files (Rummagene). Names were converted to human gene symbols, whatever the organism studied; row order is not kept.

Column: 10194_2024_Article_1810.nxml-Table_2-Unnamed_0
Genes (9): AGER, BDNF, CCL2, CX3CL1, IL18, IL6, TNF, VEGFA, VSNL1
